Paper: PMC7705699
Gene lists read by software from the paper's tables and supplementary files (Rummagene). Names were converted to human gene symbols, whatever the organism studied; row order is not kept.

Column: 41419_2020_3232_MOESM6_ESM.xlsx-Sheet1-Gene
Caption: 95% confidence intervals (CI, lower and upper) and P values were reported (Supplementary File **2**)  Supplementary File 2
Genes (5): BIRC2, XIAP, DIABLO, TNF, BIRC3
